Paper: PMC9200814
Source: Rummagene, which extracts columns of genes from supplementary tables. Genes are given as human symbols even where the study used another organism, and not in the table's order.

Column: 41467_2022_30496_MOESM2_ESM.xls-variants_table_final_for_supple-gene
Caption: From 20**1**  Supplementary Dataset 1
Genes (466): STAT4 BCORL1 IKZF1 ELP2 BACH1 RARA AXL INPP4B BCL11B TCL1A RELN BCL6 PHF6 USP6 ATM PRKAR1A MAF EGFR RAD51C NF1 EPHA3 TOP1 HEY1 JARID2 ALK GATA2 PLCG2 DUSP22 BRIP1 CIITA FOXO4 MAPK1 DDR2 ZNF703 CDC73 STAT5B IGH RPL13 DNMT3A HDAC4 TYK2 RAD51 TRAF2 BAP1 FANCG CIC FHIT TCF3 FUS IKZF3 ETS1 TIPARP CASP8 RHOA CCND3 BRD4 RB1 IGF2 FLCN H3C2 GNA13 EPHA7 NUP93 ITK FLT1 ASXL1 STAT6 BRAF JAK3 RAD50 JAK2 SH2B3 PHF1 AR AURKB NT5C2 MCL1 MITF ERG GNAQ TAF15 FGFR3 FOXP1 ECT2L SDHA PARP1 FBXO11 TSC1 BCL7A CCND2 LRP1B ID3 PPP2R1A MIB1 PLAG1 IRF4 ARID1B SSX1 NOTCH1 U2AF1 TRRAP CLTC CBL MRE11 MAP3K1 MLH1 FLT4 SGK1 CEBPA TLL2 DNM2 NFE2L2 PCLO PDGFB PDGFRB BCR ETV1 TRAF5 SOX2 IL7R ADGRA2 FANCI SOCS1 H1-2 CXCR4 SUZ12 PTPRO TSC2 TMPRSS2 APC PICALM SUFU FGF19 NBN TET2 MAP2K4 IGF1 DOT1L FGFR2 ARAF HGF ROS1 CARD11 KDM4C ATRX BLM CUL4A CREBBP RUNX1 NFKBIA STAT3 NOTCH2 SS18 PAK5 CTNNA1 H2AC17 SRSF2 MSH6 MYCN CDK6 FGF10 HRAS MEF2B PARP4 INPP5D KDR PDCD1LG2 EPOR HSP90AA1 RASGEF1A RAD51B KLHL6 AKT2 PDK1 NR4A3 GAS7 PAX3 FAT3 MED12 CUX1 PDCD1 PIK3CA SMARCD1 CD70 ALOX12B RET FANCC IDH1 PTCH1 DDIT3 TFE3 TP63 GLI1 GADD45B BCL10 CHD2 RUNX1T1 AKT3 KAT6A BCOR IGL IRS2 LEF1 KDM6A ERBB4 PTPN2 INHBA NUP98 KEAP1 AMER1 EWSR1 CD22 HLA-A ATF1 CILK1 CAD GID4 CDKN1B IRF1 PDGFRA TRIM24 DDX3X ETV6 STK11 ZMYM3 CDK12 BRCA2 EPHA5 JUN FGF14 MECOM MAP3K13 NRAS LMO1 LPP NCOA2 PALB2 TBL1XR1 PTPN6 JAZF1 FANCE SMO MEF2C MTOR ATR FGFR4 PTPN11 MDM4 YY1AP1 ABL2 BIRC3 MKI67 NSD2 MAP3K14 MSH3 PIK3R2 CSF1R CCT6B FAS FRS2 PBRM1 SOCS3 SETBP1 CDKN2B KMT2C CD79A HMGA2 TBX3 CRBN ARID2 TAF1 FGFR1 NCOR2 PIK3C2G PIK3R1 KMT2A PRDM1 PIK3CG CBFB RHOH FOXL2 GNA11 MDM2 KRAS SDHB FAF1 CUL4B EED SDHD FGF3 PCBP1 DAXX FANCA POT1 SETD2 SPEN BARD1 XRCC3 RAD21 BCL2L2 MLLT10 GNAS IGF1R GTSE1 ACVR1B PAK3 CRKL NF2 CALR ARFRP1 VHL FBXW7 NOTCH4 PBX1 EBF1 CD58 BTK NOTCH3 IDH2 FGF12 CRLF2 RPTOR ERBB2 CDH1 TAL1 CTCF PRSS8 CPS1 EZH2 HNF1A BCL2 MAGED1 MAP3K7 RAD51D AXIN1 SMARCA4 MYCL KIT ERBB3 RAF1 TUSC3 RAD54L MEN1 CDKN1A MUTYH WT1 NPM1 TP53 PAX5 ESR1 TNFRSF11A SOCS2 ZRSR2 IKBKE SRC TSHR CDK8 RNF43 FGF23 FANCF TGFBR2 B2M EPHB1 ARHGAP26 FANCM FANCD2 SMC1A CREB3L1 FANCL STAG2 DTX1 ABL1 MAP3K6 CAMTA1 FGF7 CDK4 SMARCB1 PASK KDM5A CSF3R TNFRSF14 H2BC11 MTAP KMT2D IKZF2 CKS1B MAP2K2 ARID1A TRG CCND1 JAK1 MPL MSH2 H2AC6 WDR90 MYC FGF6 EP300 FGF4 GATA1 FOXO3 TRAF3 FBXO31 SF3B1 RICTOR LRRK2 PC PTEN CD274 SYK PRKDC ACTB CDKN2A GNA12 HDAC7 PMS2 DIS3 CHUK MYD88 MET CTNNB1 FLT3 CDKN2C KDM5C RPL11 CCNE1 ZNF217 IGK RNF213 NTRK2 REL GATA3 AURKA EMSY PIK3C3 TNFAIP3 FOXO1 PIM1 APCDD1 SMAD2 MAP2K1 S1PR2 BRCA1 CHEK2 SDHC PDCD11 ASMTL MALT1 NSD1 SPOP CDC50A GRIN2A H1-3 NOD1 NTRK1 NKX2-1 HDAC1 SMAD4 SOX10 CREB3L2 AKT1 CD36 BRSK1 NCOR1 H2BC12 NTRK3

Column: 41467_2022_30496_MOESM2_ESM.xls-variants_table_final_for_supple-partner_gene
Caption: From 20**1**  Supplementary Dataset 1
Genes (1155): TRAF3 CCL2 LRP6 PDSS2 PML ALX1 SSR4 SETD2 SNU13 CD300LG MAML3 LAMA1 SHBG HRAS RB1 THADA BMAL1 ROS1 RASA1 CDON WWTR1 GAS7 MPRIP VPS13B OS9 NOTCH3 DPP10 ZFAND3 CCN6 MAOB NR2C2 RGS17 FMN1 SP1 SAXO6 DEK TNS1 MAPKAP1 SCYL3 AKNA TEX2 SLC5A8 SYNGR1 GOLIM4 MEAF6 RABGAP1L RAB35 PRPF40B CALD1 AARSD1 TGFBR2 USP6 RASAL3 NR3C1 EWSR1 ZNF276 CUX1 STX6 ABCB9 MYH9 SHROOM4 EPYC ZNF382 LIN28B PCBP2 CREB3L2 PATZ1 MCC PSME4 AP1G1 NAA60 ARFIP1 SCAMP4 NLRP6 PER1 GRIN2A NOS1 TESK2 SNTG1 MYOCD ELMO1 MAGI2 ERGIC2 METTL25 NMT1 TMEM252 CORO1C MRPS18A ITGA9 PKN1 PSEN2 HMGA2 MYO1C LRCH1 MAP3K8 COLEC12 BFSP2 HCFC1 ZFP64 EYS ACP6 STX8 SMCHD1 TPM3 SFPQ BMPR2 AKAP9 NUDT2 AGO2 CFAP251 MSRB3 AKT3 PAK5 KLHL1 GSKIP N4BP2L2 OSBPL1A INPPL1 MRGPRF AHR ATP9B KRT31 ELP4 IKBKB SLC39A10 IGH ITGA7 TIAM1 CERS6 SLC1A1 PCMT1 FOXO4 ABTB3 EGR2 UBR2 SLC16A9 GTSF1 PPP1CB SPATS2 KIAA1549 CKS2 RARG CHD3 LAMA4 KCNH4 AP1B1 ADAP2 HECTD1 BACH2 TJP3 CHCHD3 CHST8 RAMP1 IL33 LRRC75A MEGF11 COPZ1 FAM227A ABCG2 CUEDC1 HELB TPRG1 TMPRSS2 PLXNC1 NHS GLCCI1 HNRNPLL ARFIP2 CACNA1I SNX13 SPECC1 PKD1L2 TAF1 CTDSPL POU2F2 PNRC2 PTPRG GLI2 USP8 ERBB4 PTK2 ENOX2 OPHN1 BCORL1 AFG2A TULP3 PPM1H RALGPS1 KIAA1671 C1RL WRAP53 KIF17 RNF139 LRRC14B HPSE2 BLTP2 TRPC1 STARD13 ZNF205 SDK1 NUTM1 MYO1B CERK FILIP1 PDE4D MKNK1 ZNF564 AKAP1 DOCK10 DCDC2 NAB2 NRP2 TRIO ZAR1L MEF2A IGFN1 SIK2 SYNGAP1 LINGO3 SETD3 UTRN SH3KBP1 SPTSSB KPNA3 KLF13 TXNL1 NDUFA10 LUZP2 MFSD1 TALDO1 ATP4A FGFR1 RBMS2 ATXN1 ARHGAP22 CCDC91 NF2 CHD2 TMEM256 ZNF324B RBFOX1 PALM2AKAP2 PEF1 ZNF506 MYO1D C6orf89 CCNB3 RANBP17 LANCL1 ARIH2 POGLUT3 NTN1 DLG2 ACTG2 SLC6A18 BCOR HDAC9 TRHDE SUZ12 COL3A1 CYP4F3 SFMBT1 DHX37 PPP1R12B CUL1 ZNRF2 VPS26C ZKSCAN1 EEF1G STRN3 STRADA FRS2 WDR45B RUNX2 BTD CDKN2A PEMT SDHA NEDD4L ATF7 SUPT3H TPSG1 RIPK1 RAP1B CAV1 AKAP13 SAXO1 SLC24A4 ARHGAP44 SLX4 GNG7 YWHAQ ENOX1 RNF125 ARHGAP21 SPTLC2 WSCD1 STRN NSMCE2 NRG1 CIITA KDM4B CERKL IGFBP5 BRSK1 UROC1 CRIP1 PGLS NCKAP5 PARD3 ARID1B TRIM44 VSIG10 PRRX1 FEV HDAC2 RPS6KB1 HEPACAM2 XXYLT1 RHBDD3 SASH1 PHACTR1 PRCD HS2ST1 PAFAH1B1 NECTIN3 SENP1 HECTD4 CDK8 NCOA1 TMPRSS6 ANAPC10 ABCB1 RAB8A SDK2 EMID1 RANBP3 LIPC PUF60 GSE1 ANO3 CENPU PLXNA2 DSCAM SEC22B CREB5 TNFAIP1 PAWR ASXL2 DAZAP1 RRBP1 IRAK3 DLEU7 DCST2 SYTL2 FNDC3A AGPAT2 PPP1R14C DNAH14 MAP7D2 SUPT20H PEAR1 TRG ATP2B1 TRIM24 SEMA4A CD58 RUSC1 RNF44 PGR PICALM KLF12 PIK3R1 MYH2 AGER UST CSMD1 CDC37 ZFP36L1 FARSB GRIP1 DPF2 AGXT2 VIM GRIK4 GPATCH8 NIPAL3 FOXK1 COL1A1 THSD4 CEP68 WASF3 LRPPRC SMARCA4 JUN AHNAK DMRTA1 CDK5RAP2 ASPSCR1 EPS8L1 MLH1 ANAPC5 CPM KIFC1 ADSS1 ZER1 AJAP1 ACSS3 VASN PDE3B MPC2 ARRB2 SF3A2 PGM2L1 AMDHD1 NFATC2 PC TCF7L1 AMBRA1 BICDL1 PEX5L FKBP11 SEC31A IQGAP1 STAT3 HSH2D EML4 HYDIN PDCD4 ZG16 COPS3 FARP1 RPA1 TMEM150B JARID2 ATP8A2 RASSF8 RALY SHISAL1 MPP3 CCDC38 ZC3H7B EED TTC19 KCNN1 RRM2B SMARCB1 SBNO2 RSPH14 FAT3 TNRC18 GPA33 KANSL3 RGS7 SERPINB2 POU2AF3 DHRS7B SDHC BMF TBC1D2 PHTF2 SGCE SHFL ME3 MEIS1 ZNF578 CCKBR ATAD2 KLHL18 THSD7A AGBL1 CDH18 NUTM2G FXR1 MED12 SPECC1L P2RY8 KMT2D FAF1 CYP2C9 WDR25 SMG6 EVA1C HOXB13 MSRA CGNL1 POT1 CCDC6 ZNF385A TNRC6B SLC30A3 NUMA1 USP22 DCAKD NF1 NUDCD1 ZSCAN32 RUBCN MYO1A CCDC171 OMA1 MCM9 SLC25A44 SLC12A4 CBY2 KDM5C MRNIP SETD1B RAD51B ECM2 LRMDA SERPINB12 WNK1 NMT2 BEST3 TRAF2 ADCY3 CPS1 OMD NUDT4 RPS27 NUFIP1 SHISA6 SLC26A11 DYRK2 NOTCH4 FOXP1 IGK SLC9A9 HOMER2 KIF14 CNTNAP2 STIL SQSTM1 MAP3K2 FNDC3B TM2D2 TCAF1 NUDT11 TMEM53 LARP4 CDK19 TENM2 RASSF9 TNIK PATJ KIAA1143 DPYSL3 GAREM1 RANBP2 TSC1 CNTN1 APPL2 ERV3-1 KIAA1549L KDM4C SPATA13 RORA DNAJC1 SLC30A8 CLTC BAIAP2L1 SF3A3 PTPRO CNTLN FNBP1L SSH2 SLC51B SPEN RBBP8 MACROD2 YBX3 UNC5D PIK3C2G RAB11FIP3 LCK LUM PTPRD ERC2 SLCO3A1 ANKFY1 SMARCE1 CRTC1 DHX30 NME7 LUC7L3 CAPRIN1 CLIP1 PRKN HS3ST3B1 ADTRP GAPDH ADARB1 RAB11FIP1 SHROOM3 GOPC SGK1 EIF4ENIF1 DNAH2 FBXL7 MTMR4 TSC2 PPP2R5A MYBL2 COL19A1 PAPPA PRR11 ZNRF3 NARF C13orf42 UBE4A PAX3 TAF15 CEP41 PSD3 PRCC PRKAR1A SUCO DOCK6 UNC13B ITGAM FYCO1 WNT3 PI4KB ASIC2 AK4 TBX19 KCNT1 PIK3R2 GPX4 NEXMIF CNBP TAFA2 HSPA9 CAMK2A ADAM10 PTEN PTPN6 NINJ2 CHAF1A WT1 FMNL3 FAM162A SDHB MDM2 CUL4A TFCP2 AMMECR1 SUGCT PPP1R12A VPS13D NAA25 DCN ABCC1 OAS3 RBM10 DMD GALNT17 SLC47A1 IRF4 MYO15A ANKRD2 STARD3NL DCC SUFU ADCY7 TTC16 SLC25A30 ZNF423 BCL2 DPY30 TACC1 SEMA5A NEDD1 MEGF8 TPH2 WDFY2 NPAS1 TMEM107 NPM1 MTUS1 HLTF TBL1XR1 VAMP4 GNB4 RGS8 PARPBP OTC RBPMS CASP8 FAM133A PHF10 PDE8B ATP2B2 CREB3L4 MID1 IL1RAPL1 PLPPR1 RGS9 STXBP6 GSK3A CTNNB1 CREB3L3 FMNL2 SMARCAL1 SSX1 TOM1L2 MRPL42 HDAC4 NR3C2 ZNF526 TFG SAMD12 MTSS1 VEZF1 GTF2I DCTN2 IQSEC3 CDH11 PPP4R2 TRAK1 MIB2 TBC1D16 ZNF77 TARDBP MGAT4C CCDC88C PDGFD ETS1 RAB3IP PAX7 NEK5 MEMO1 MEF2C PRDM16 BIRC3 DDIT3 CARS1 CTDSP2 EPS15L1 MTCL2 SRGAP1 AIMP2 SEMA3A CXCR4 RUNX1 AIF1L GNAQ KDSR STAT4 PTCH1 PMP22 BAK1 NRF1 LARGE1 PHF14 NSRP1 DNAI4 BIN2 LINGO2 PAPPA2 SEC14L2 COL4A1 SPAG9 LDHB SLC16A7 CREB1 KLHDC10 CHRM3 ENO1 ITPRID1 LRRC8A RCSD1 ATAD5 TTC7A WWC3 CSMD3 ACTB POU2AF1 GNS TFE3 SEC16A DIP2B SIGLEC12 ARSB HNRNPC NCOR1 SSBP2 GRIK1 MTAP DERA ARHGEF18 STK11 E2F6 RALGPS2 ZFC3H1 DACH2 KDM6A CYB5R4 SGSM1 NAV3 SLC35F3 SOD1 TP53I11 CPSF6 BICD1 GRIK2 MICAL3 CNTROB NONO ETFDH VCL DENND4C UPF3A ENPP7 CMSS1 LPP CLEC16A PTP4A2 LRRC28 APBA1 CDKN2B PPFIA2 CD36 EIF4B OPCML EFHD2 SRCIN1 ZNF410 PKNOX1 MAP3K12 FBXL22 TTC28 RHOA AGAP2 FBXO30 CCSER1 GLT8D1 TP53 COX10 ANKS1B KCNQ2 LIN7A SV2B DGKD ATRNL1 LEMD3 ZMAT4 SNX30 MUC4 ZNF174 GARRE1 KIF13B MRTFA PTPRK CCNK CDCA3 PRIM2 YWHAE EZH2 PDXK CDH1 GRM7 G2E3 FN1 NLRP9 ZFPM2 ULK2 PTPRS ALDH2 NCOR2 NRXN1 UTP20 ERP29 SSBP4 RAB26 KSR2 RAD54L2 GLOD4 COL4A3 PLCL1 ACAP2 ITPKB SLC5A6 NCOA2 PTPRT KIF6 TOP6BL ETV6 FANCD2 NOTCH1 DCLK1 PPP2R3A NAV2 GLI3 DCTN1 ULK4 ZFYVE9 NR4A3 ZNF511 PLPBP SPATA31G1 EXD3 TPM4 PRKAR1B LCORL MSN FANCA KCNMA1 CLPTM1 NOD1 DUSP22 DST SCFD2 FBN1 PBX1 TANGO6 GNA12 SNX29 UGT2A3 IL4I1 XPO4 CDK6 ITPR3 ARB2A IKZF2 SNX27 CCDC190 BRCA2 PPP1R1A DNAAF10 RC3H2 GXYLT1 AGAP1 ATP8B1 EPCAM TACC2 ATG5 TMEM26 ENDOU CRACR2A ZNF594 LLPH FRMD4A EPS8 KCNMB4 ASAP2 CACNA2D3 EPHA7 BRK1 RPL30 BAG5 KMT2A DNM2 ZC3H11A MN1 CYP27A1 PCDH8 L3MBTL2 PCDH18 FLI1 MFAP5 POSTN LMLN HIBADH ABTB1 GINS4 HS6ST3 SLC24A2 EIF4A2 CBR4 BRD4 HCLS1 C12orf56 RASGRF2 GPC6 LRP1B ESR1 PTPRR TRIOBP MAML2 UBAP2L BRD8 YAP1 RNASEH2B MAGT1 RASA2 SSX2 UNC80 KDM1B ZNF507 TMF1 CREBBP FER1L5 TTLL5 PLEKHH2 CAPZA2 VCAN ALK SMARCC2 NUMB CHST11 CREM TNXB SLC44A1 SUMF1 ETV1 CDK17 ZYG11B TXN2 ERG MIER2 MICU3 ELL ZNF521 ATR RAB40B OPA1 KLF15 KSR1 DNM3 SVIL KLC1 CAND1 SLC7A1 PLEKHG7 AFF1 TSLIG3B EGFR MAP4 COL4A2 MYH10 VPS53 PTPN2 STAG2 EPHB4 ZFPM1 DUX4 SMUG1 OGA UBE2R2 EP300 F12 ANTXR1 ATM CDKAL1 RFX1 SLC12A3 PHF1 IGF2BP3 PFKM GALNT2 SAMD5 VWA3A EPN2 FBXW8 TRPS1 RPL10 BCR NCS1 PDZD8 PPP2R5D EPC2 RAB3C TP63 CA13 TLCD5 SS18 MON2 ATRX RTL9 INTS4 PPP6R2 ARL6 BIRC6 UBAP1L CTCF ZBTB22 WDTC1 CTSB NUP107 NEDD4 CENPP ZNF652 PTPN12 MCU ABCE1 ARF3 KLHL28 SPRED2 CUX2 TOPORS ZC3H4 EXOC7 CABIN1 ATF1 KIT RBMS3 NOL4L FOXO1 GLIS3 FUS LRP8 CAVIN1 LRP1 FBXO11 CYTH1 TMTC2 KERA RAB11FIP4 TXNDC11 PPFIBP1 DPP8 NRK CNP MACO1 MYO19 DES KIF21A LHFPL2 ZMYM2 MTUS2 ACVR1B CDH13 CAMSAP1 G3BP2 TOX SHQ1 RAB3IL1 OSBPL3 GAL NFIC ZNF440 EPC1 MED13L ATP23 VGLL4 C5 GULP1 LIFR CREB3L1 FMO3 RPRD2 KHDRBS1 SKAP2 GREB1 SMAD4 RFX6 JAZF1 TAF4 CACNA1A PDE4DIP PAX5 LDB2 LMNA
